Paper: PMC12068594
Gene lists read by software from the paper's tables and supplementary files (Rummagene). Names were converted to human gene symbols, whatever the organism studied; row order is not kept.

Column: pgen.1011693.s007.xlsx-Scalp_vs_Cheek-gene_id
Genes (54): HOXA7, RERGL, PAX6, HPSE2, DIO3, RALYL, ALDH1A3, PRUNE2, MYL10, C1QTNF3, HOXA3, FBLN1, NMNAT2, DPYSL4, HOXA5, NPY4R2, SHOX, CRABP1, MDFI, JPH3, WDFY4, CACNA1D, MAB21L2, CPLX2, SYPL1, NBEA, ALDH1L2, FAM149A, HOXD4, RSPO4, TAFA2, SHOX2, SLC17A5, MAB21L1, TYRP1, PAX1, DCT, CORIN, CRHR1, OPN4, HOXA6, SLC6A1, TMEM163, SATB1, CPLX1, HOXB2, PITX1, ASIP, NRSN1, HOXB3, HS3ST2, SPOCK1, HOXA2, AMER2

Column: pgen.1011693.s007.xlsx-FCG_vs_FSG-gene_id
Genes (51): RGS9, PITX1, ASIP, HOXD4, PPDPF, TYR, CORIN, SLC24A5, SYT4, MLANA, ADAM23, FOSB, MAB21L1, TYRP1, APOD, RSPO4, SATB1, NID1, PMEL, FAM149A, KCNK13, NR4A1, TNNT3, HOXA7, DUSP8, SHOX, HOXA5, CPLX2, TRPA1, OCA2, OBSL1, HOXB3, ZNF740, APOLD1, TDRD1, HOXA3, TMEM63C, HOXA2, FBLN1, AMER2, HOXA4, RERGL, C1QTNF3, HOXA6, HPGDS, FAM110B, CPNE7, CFAP221, CLIC6, HOXB2, POU3F3

Column: pgen.1011693.s007.xlsx-MCR_vs_FCG_chr-gene_id
Genes (165): ATP5F1A, SUB1, NINJ2, HINT2, UBAP2, ZSWIM6, ESPN, ATP6V1C2, RGN, GJA5, FRMPD2, PLPP1, CA9, HNRNPK, BTF3, SNX18, SREK1, RD3, SLC71A2, OBSCN, DKK3, RAB3C, CKS2, POC5, SERF1A, PDE4D, SLC26A11, KCNN2, MFSD12, TENM4, ANK2, SMAD2, POLR1E, CYTL1, PPIC, SCT, EMC4, PIM1, CBLN1, TNNT1, ATP10D, PCSK1, MYO7A, SYNGR3, GNAQ, EXOSC5, GNG10, SLC6A17, RASA1, FAM110B, SMAD4, NOL4, RIGI, FANCC, GABRG3, PTPRS, CSDC2, MLANA, TRPM1, ARRDC3, TEX30, MYO7B, LAMP3, STX11, RFX3, CDK15, HSD17B4, CLTA, SOX10, POFUT3, ARSK, CREB3, SYT4, MOCS2, AQP5, GHR, MAP1B, SKA1, ACTN2, SLC24A5, GGA2, ACAA2, FCHO2, TYR, ARSB, TMEM163, ZBTB35, CXCL14, COL6A1, FMN2, GHRH, TDRD1, FANCG, IGSF11, SLC46A2, ATRNL1, TRMT10B, GNG4, KIF27, PTH1R, EIF5B, UBE2R2, DMRT1, VCP, TTYH2, DNASE1L3, AJM1, APTX, FREM1, DCDC2, ZNG1A, RNF222, SELE, TNPO1, DAB2, RAD17, RETSAT, ARHGEF39, GALNTL6, CNN1, XK, FRMPD4, ZFAND5, ATP5ME, GPR143, FBXO4, SLC17A5, AMACR, MELK, MRPL50, GPRC5B, NOL6, HAUS1, IDUA, KCMF1, PRLR, STEAP3, RNASET2, EFCAB5, ADAMTSL1, RNF20, PMEL, SLC16A13, NCEH1, HBE1, PSD2, MIER3, DNAJC6, EDNRB, TMEM171, GABRB2, SMC2, RPS23, IL20RA, RFWD3, KIT, TSPAN10, KCNK13, SLC45A2, CDH23, SOX5, KIF2A, HSD3B1, FLNC, AK3

Column: pgen.1011693.s007.xlsx-MCR_vs_MCW-gene_id
Genes (597): PIK3C2G, GPR158, TBX21, KIF25, LY96, GABRG3, SLC2A6, NEFL, CDC34, DOK5, C1QTNF6, ADAM12, ITIH4, TAMALIN, FRMPD4, POU3F3, PRLR, DES, TBX18, SPTSSB, COL6A3, GPR176, COL15A1, USP18, PNPLA4, KIF26B, PTPRC, STX11, GRM5, ZNF536, PDGFRA, CNTN1, RAB38, UNC119, ITGA9, TNFRSF8, PDE9A, ADAMTS15, ANAPC11, TTLL7, FRMD3, FBXO15, DTNB, HTR7, FICD, NID1, MYO1F, CFAP44, RALYL, FBXO4, RBMS3, HENMT1, TRPA1, LAMC3, HTR1F, SMIM29, PPP1R9A, KIF27, TMEM170B, SLC6A2, MEOX2, ADSS1, ADAMTS19, EDN3, ELAC1, STAB1, EFR3A, GPLD1, PRKAR2B, HTRA3, TMEM163, AADAT, DYNC2I1, CALHM5, CRISPLD1, TRPC3, ATP6V1C2, SPATA6, UBE2R2, TENM3, MGAT5B, PDE5A, SGCD, NPM3, BSPRY, GRIA2, KCNIP3, DNAJC6, GUCY1A1, NELL2, TRIM35, SYNM, IYD, FBN1, ALPK2, PRKCQ, CHRDL1, ADM2, NALCN, GUCY1B1, TMEM125, ZFHX4, CDO1, CDH2, LINGO3, GABRA2, ADAM22, LAMA2, GZMA, PSMC2, CSF2RB, CD74, LLPH, RELL2, ADAMTS12, COL12A1, RFWD3, GUCY1A2, RAC2, APOA1, PFKM, FBLN1, RASSF10, EEF1A2, WDFY4, TENM4, OPN3, FMN2, LOX, FIBIN, KCNK13, AAK1, CPN1, STAT2, CLTRN, GASK1A, ADAMTS9, ZEB2, EDNRA, NECTIN3, SLC17A5, NEURL4, RIMS2, PLD5, NEDD4, BMPER, ACAP1, ZP2, CTHRC1, EDIL3, LRP1B, PDE10A, PAX6, MEGF9, VSTM2B, CFAP221, GHRH, OTOP2, ICOSLG, ATCAY, AP1M2, ESM1, TENT5B, EGFLAM, FGD5, CD83, PARP9, DRAXIN, CILP2, PITPNC1, PRSS35, GPM6B, KCNQ1, NLGN4X, NGFR, GSDMA, TMEM43, KIAA1614, MTCL3, ANKRD40, ATRNL1, PI15, ACTA2, CNTNAP5, SOX5, SGCE, TDRD5, LUM, SRGN, EPB42, HACD4, FCER1G, SSTR5, FREM1, FLNC, JAKMIP2, IGF1, ARNT2, CAPN6, ITGA11, RFTN2, ARHGAP18, FGL1, PTPRM, CSDC2, COL9A2, CPED1, ATG9B, SSPN, CPZ, ITIH5, DENND5B, PLP1, CPXM1, LGI2, ACSS3, KIT, FAM13C, CSF3R, MYH11, DOK6, ADAMTS20, TEAD3, GRK5, F13A1, COL3A1, CACNA2D1, DGKB, IRAG1, FHL2, DTX3L, LGALS2, PJVK, SLC45A2, DOCK3, DLC1, CACNA2D4, CXCL12, HCK, STX1B, GXYLT2, TMEM196, NRXN1, GPR143, RAB9B, ACP5, ABCC8, AK1, PLCD1, TNNC1, FILIP1, ENDOU, C1QL4, SYNPO2, OMD, PBLD, RPS6KA2, PDE3A, EBF2, CAP2, GHR, CHN1, KCNMB1, SCNN1D, MYL9, LRRC4C, LAMTOR1, NBEA, ITGA1, TLCD3A, CHMP2A, GRIA3, PDLIM3, PLSCR1, HAS3, STARD9, CMPK2, CCL17, PRPH2, TYR, TMEM47, OGN, SCARA5, SLC25A37, DUSP15, PTH1R, SHISA9, B3GNT9, BOLA2B, FRMPD2, GDF11, SOCS1, COL5A2, IL22RA1, SDHB, DLL3, LRRC17, PDGFRB, SELE, ANK2, ADAMTSL2, CEP170, AKAP7, ARHGAP24, COL11A1, SLC41A2, TIPE3, MYO7B, CSGALNACT1, ACACB, RPP21, MID1, MOV10L1, NCF4, THBS1, CX3CR1, LIPC, GAS2L2, DOC2B, GNG2, NPEPPS, DIPK1B, ARHGAP6, WDR64, PALS2, XYLT1, ANKRD52, SLC35F1, RYR2, CDK15, B2M, SLC9A9, ANKRD2, PRRX2, UNC93A, CTSK, MAPK12, ATP8B3, RXFP3, FNDC1, HFM1, DNAAF8, SH2D1A, ADAMTS2, MYH15, SFRP2, SRPX2, BICC1, IRF4, IFI6, AHRR, ACTC1, SRPX, BICD1, PLEKHH2, MYOM1, PIEZO2, PCDH18, CACNA1B, HTR1B, GABRA1, TMEM26, ITGA7, HTR1E, LDB2, SOCS3, RSAD2, COL4A2, PTGER3, KANK4, MPEG1, ADCY2, STYXL1, ZNF521, EEPD1, PLD4, PREX2, MEGF10, SIM1, ZEB1, ENPP4, EEIG2, TNFRSF9, PAX3, TAFA2, PPP1R15B, ADGRA1, WWC2, KCNMA1, TEX36, ZNFX1, MAST1, CIITA, GRID1, TMPRSS9, NEXN, IRF8, IL18, TNFRSF1B, C1QB, DCN, GLB1L, SGCB, NME5, GJA5, TMEM63C, SV2B, LVRN, MAGI2, DCLK1, PAH, PRTG, NOL4, SRD5A2, UNC13D, MOV10, CD7, AANAT, C1S, PODN, NKPD1, MME, SHLD1, NCEH1, PCDH20, PDE1A, CNN1, IGSF5, PSTPIP1, DDAH1, ACOD1, RAMP3, SEPTIN3, SERPING1, COL1A2, TIA1, SCG3, IFNG, DUSP26, LMOD1, CACNB4, ANKRD9, LCP1, TMEM254, CDR2L, UBL7, PGGHG, FAH, HGF, COL24A1, AMPH, C1QC, COL25A1, SPOCK1, STAT1, MKX, DNASE1L3, CPLX1, AOX1, TGFBR3, RAB3C, EMC4, SYT9, CD3E, JPH2, SDC3, TBX20, TUB, RIBC2, STMN3, LRRTM3, PTPRT, IFI35, COL21A1, ANGPTL2, SESN2, RBPMS2, ADGRD1, SLC6A17, HSD17B7, CACNA1C, DTD2, FHOD3, STON1, THSD7A, LITAFD, EBF1, SERPIND1, GALNT15, XRCC4, BDH2, SLC25A26, PROM1, COL6A2, GFPT2, MATN4, SMTNL2, SMPDL3A, NLRC5, LAMA4, RECK, GASK1B, PHACTR2, ROBO2, COL8A2, CSAD, SLITRK2, OSBPL6, DUSP10, PLS1, RGS10, ZNF469, NDUFB7, KNDC1, HMGCLL1, PRKG1, RERGL, SERPINH1, DAB2, TSPAN4, ATP8A1, GABRB2, PYGB, FAM131B, TMEM86A, TIMP4, CNTN4, FILIP1L, LRAT, GYPC, FAM180A, TMBIM1, IRF1, CRISPLD2, SMOC2, CBLN1, CD6, TRPM1, TPRKB, MYLK, CACNB2, PLCE1, ITGBL1, IFRD1, PDZK1IP1, MMP9, IQCK, MSRB3, LDB3, LAMP3, ZCCHC24, UGDH, GBA2, FGF7, TRIM24, BORCS6, RHOJ, CCDC80, DIRAS2, COL6A1, PPFIA2, SIAE, EFHD1, TPGS1, ACTG2, EFHC2, TMEM233, MDGA2, PARP10, ITGB2, CDK19, NTRK3, PMEL, PGM5, ARHGEF37, KCNQ3, NID2, SEMA3F, VGLL3, HSD17B2, KCNN2, MGAT4D, FBLN5, RASEF, IL12RB1, IL1RAPL2, IRF7, TIFA, ACYP1, ACER1, PPIF, COL4A1, COL13A1, FSIP1, CCN2, APOA4, BCL2A1

Column: pgen.1011693.s007.xlsx-MCR_vs_MCB-gene_id
Genes (617): CSDC2, CDH2, NBEA, COL9A2, CEP162, VPS13C, SHLD1, DEDD2, APOA4, STEAP3, HAUS5, ECM1, MYO3A, PURB, PIEZO2, FAM13B, SEPTIN3, RAPGEF4, KMT2B, F13A1, RPS6KA2, ZNF106, IRAG1, AP1M2, TNNC1, ATG9B, UNC13D, FBN1, NELL1, ZNF804B, SCUBE1, EGR3, TMTC4, RALYL, NECTIN3, MME, MAST1, PIK3R6, RIC3, RELN, FAM110B, SP6, SLC35G1, SPO11, ST6GALNAC3, DNAAF8, SLC61A1, RIBC2, NXPE3, RASSF10, OCA2, CPSF1, ASB2, PODN, RECK, TRPM5, SHANK2, TAS1R3, SYT13, TMEM161A, KCNMB1, TMEM200A, TGM1, TMEM179, FSIP1, HDC, NDC80, TNFRSF25, G2E3, PPP1R12A, TSPAN10, MPEG1, TCN2, DAB2, HLX, WNT5B, DYNC2H1, PTPRM, FAM149A, TNFAIP6, FOXP4, GPR158, CTTNBP2, CENPI, CRYM, VMO1, MYO5C, KIF15, PMCH, IL17REL, MYO7B, IER2, CPZ, GYPC, RDH5, CDYL2, DNAH3, RHOQ, OVCA2, OPRL1, ASIC3, MATN4, MANSC1, ANAPC11, SHC4, LRRC3, MPP2, BACE2, PDE5A, ROBO2, PSD2, CDC34, STAB1, XYLT1, ATP6V1C2, BSPRY, REEP1, PRSS35, RAB44, SLC6A2, ARMC2, CNTNAP5, PPCDC, FNDC1, IKBKG, BCL3, MDGA2, AK1, NXNL1, ST6GAL2, FBXO41, TIMM29, ENTPD8, PIK3R1, LAMA2, DMXL2, OLFM3, CACNA2D1, PREX2, PTH1R, DRC7, LRP8, CHM, PLS1, CELF4, PTPRN2, ATP13A1, UBE2R2, MTCL3, RBM28, DNASE1L3, MGAT4D, COL6A2, ATP8B3, ACSF2, DCT, GDF11, ZPLD1, ABCB1, TIA1, CCDC137, MACROD2, ONECUT2, IGF1, EFHC2, ACTA2, BRD4, ATG2A, SOX5, PLCB4, VAMP8, BMPER, KCNB2, N4BP2, EGR4, AKAP6, JAKMIP2, BNC1, NKAIN2, SIPA1, FAM193B, PYM1, GOLM1, APELA, NPHS1, RASEF, DCLK1, KLF7, DGKB, DDIT3, ATP2B3, CHRM2, TFCP2L1, FRS2, CSGALNACT1, ITGA9, NID1, GAL3ST1, BMP5, TGFBR3, STRN4, FAM184A, AGAP2, COL21A1, SACS, NEB, ZC3H12D, DOCK10, ANO8, FGF7, PATZ1, NR1D1, ANKRD52, TP73, ABCC8, GALNT16, SLC1A2, KMT2D, TEAD3, SESN2, INTS5, CHST9, SCAF1, SLC5A7, CFAP61, ZEB1, TRPM3, DNAAF11, TCTA, SORCS2, RYR2, MMP9, CENPF, RASD2, SEMA6B, ASPDH, TMOD1, PALS2, GABRA5, ENTPD1, UST, EDN3, DOCK3, GRIN3B, CPT1A, TNC, PDE11A, IGFN1, KCNK13, LDB2, TBC1D9, CD84, MYLK, GPM6A, ESYT2, AOX1, PTPRJ, ST8SIA1, PTN, GRIPAP1, GPN2, PLEKHA8, PRLR, MID1, UBL7, FKBPL, RAPGEF3, NCKAP5, HYAL3, SMIM29, RGS9, GBA2, LAMP3, KIT, CHMP2A, OCIAD2, BORCS6, ERMARD, ANGPTL1, EPHA3, NOL4, ACAP1, ZBTB2, MICAL2, HTR1B, ZP2, MYOM1, TTC21B, IER5, FAM81A, VAT1L, COL12A1, TYRP1, PDGFRA, GABRG3, GPR143, CHST11, MBD1, DPT, CDH8, NMNAT2, ATCAY, MAGI2, RCAN2, HENMT1, OGN, COL25A1, SYT9, ARHGAP18, AANAT, ARHGAP24, ADAMTS6, SLC2A6, MEGF10, CHCHD10, PLXNA4, OXTR, TYR, OSMR, CDK19, CBLN1, IGSF11, GCC2, NEFL, IL22RA1, DOK5, GRM5, COL4A4, GUCY1A2, NOS1, FDXR, S100A7, MMP16, HGF, BICD1, SLC45A2, EXTL1, PDE4D, PGLYRP2, EGR1, SVBP, TBX20, TRIM36, XKR7, JAM2, MINAR1, FILIP1, STK36, COQ4, GNL1, PLEKHH2, AHRR, XK, MSRB3, ADGRB1, GPRC5B, LRRN4, USP2, SLC17A5, LZTS2, CNTN1, LGR5, PRLHR, SMOX, GRIA2, MECP2, VARS2, SYNPO2, AQP4, ELFN1, PHACTR1, FRMD8, MAPT, CLCN2, ZDBF2, DTNB, HMMR, SYNGR3, FAM162B, TRHDE, DOC2B, OSBP2, CPLX1, ANKRD29, DIAPH3, RASSF1, GABRA1, CDK15, HAS2, PI15, PTPRT, ARSB, FHL1, TTLL7, CADM4, CSF3R, FRMPD4, ARL16, LRRC39, ACSS3, TUBE1, USP49, PFAS, PPP1R37, BICC1, NACAD, PROM1, RNF39, SYNPR, SLC35F4, FMN2, FUS, MFSD12, ADAM22, THSD7A, CCNQ, RHOJ, PTPN23, NRCAM, RAB38, STIM2, FRMPD2, SPAG6, SORCS1, GPM6B, FOXQ1, ERBB3, CLTRN, SLC35D2, MOV10L1, KLHDC2, SLC6A15, WNK4, ITGBL1, EPN3, CHKA, ITGB1, ADCY3, EPB41L3, PYGM, ABCF1, FBLN5, GXYLT2, ADA2, SRRT, ENDOU, LMCD1, DDX56, DENND5B, OSBPL8, PDE9A, TRPA1, LIFR, TMEM163, RGS10, SMIM35, KLF12, MYO18B, TET3, TMEM132C, BOLA2B, HAS3, EVC, FAH, CIART, WDR19, OMD, TNR, NRXN1, TEF, IQGAP2, STON1, CRISPLD1, TIMM10B, PADI2, TRPM1, CHN1, TRIM35, CYRIA, ID1, ELAVL2, POLR1H, GALNT15, HMGCS1, RASIP1, SLC22A15, EBF2, HACE1, RPP21, PLN, FAM131B, PRKAR2B, MYO1F, ZNF536, GRK1, MFAP5, CPT1C, IGSF10, PPFIA2, TENM4, UGDH, SFMBT2, FREM1, ANO3, GPR176, HTR1E, IFI6, CADPS, STAC, DCN, VWA5B1, TSPAN4, DNAJC6, AGL, LRFN1, NPEPPS, ZNF385A, GADD45B, JUND, GRIA3, GALNTL6, NCEH1, NCOA7, SKIC2, SLC7A2, CXCL12, FAT3, ESR1, ZFPL1, BAG6, UACA, NALCN, GABRB2, CIP2A, FGL1, PRSS12, HMGCLL1, GUCY1B1, GASK1B, GAMT, PLD5, KY, YPEL4, LYN, PRRT4, FBXO15, TPGS1, ANK2, DCLK3, TMEM45A, RAB3C, GRK5, ANGPTL2, WDR31, LRSAM1, SERPING1, COL15A1, DTD2, NMB, NLGN4X, FCHO2, BNC2, PARVB, HSPB8, DIRAS2, STAT2, SMOC2, L1CAM, AKAP7, HPGD, PRTG, GAL3ST2, LRRC4C, PDE3A, KCNK2, SLC6A17, PCDH20, IPO4, TOP1MT, ZEB2, LMOD3, HPGDS, NKPD1, PIK3CG, RP1, RTTN, HMGA1, CDK6, ZC3H4, CSMD1, RELL2, GHRH, HSD3B1, TRIM2, GRIK2, DRAXIN, DENND4A, CELF2, UNC5C, TRPC4, CENPE, PCDH9, CUBN, ARHGAP30, HTR1F, RBM42, TENT5B, SLC35E4, KHDRBS2, ANOS1, CD83, ATRNL1, ENOX1, FRMD3, ADAMTS12, PRUNE2, CEP128

Column: pgen.1011693.s007.xlsx-FCG_vs_MCB-gene_id
Genes (1146): B4GALNT4, CALR, FBXO46, NEDD4, DCLK3, NDUFS4, MEF2D, STOML2, NHERF1, HENMT1, CHST11, SF3A2, TRMT10B, TMEM45A, ELP6, NEK11, NCKAP5, GUCY1A1, EMILIN1, WDR31, EEIG2, RNF31, RPGR, SF3B2, PPP2R2B, PLEKHA8, STXBP6, CYRIA, ESRRG, IDH3G, DDHD1, LRSAM1, GPR158, POLR1E, FRS2, SLC30A9, ASNS, DOCK4, MYO5C, OBSCN, MRPL24, MON2, PLPP5, SOWAHB, KCNH2, ARHGAP5, FAM162B, ATP2B3, PLEKHN1, VRK1, DNAJC6, GAMT, CLTRN, BCORL1, GASK1B, AMH, CACNA2D1, GLIPR2, KBTBD11, PLEKHM3, CKS2, FAM149A, RD3, SPAG6, GRIP1, PTDSS1, EPDR1, CMAS, GATA1, ZP2, PDE4A, NKPD1, BSN, ACOX3, FRY, NET1, EGR4, LRRK2, MRPS18B, CD5, SHOX, ADA2, CXCL14, ARHGEF10, CCDC61, MSH3, SERF1A, AK6, COL9A2, SEPTIN2, AK3, TMEM26, WDR48, SNAPC3, NBEAL2, PTN, RASIP1, HECW1, SLC38A11, CHRM4, GCC2, MRPL17, UBXN10, F13A1, PDE6C, ARHGEF2, ZNF407, TRIM65, GAS1, TLN1, CXXC1, FCER1G, MECP2, CPNE7, TGFBR3, TPP1, TMUB2, SCT, SRRT, UBR2, SAMTOR, DEDD2, SLK, PPP1R9A, SKIC2, PTPN5, TGM2, PRRT4, CRACD, MCPH1, NKAIN2, FBXO4, MMP16, GNG4, RPL17, AGA, BCL3, TCTA, PIWIL1, EPHX2, PTPN3, NEU4, PFDN2, FZD6, APOH, MAP7D1, SMARCC2, RBM28, ADAM19, ALMS1, SQLE, PROM2, NOX4, BCR, OCA2, DICER1, POGLUT3, GSTT2B, ANO9, VIPR2, APOLD1, CARD8, JAM2, CAMTA2, PYGL, PFAS, RPS23, PEX2, DNAAF2, KIF16B, AQP5, CALCRL, SLC39A6, ACER3, KLF12, GALR1, MACROD2, LMLN, DNTT, POU2F2, GALT, ARHGAP18, MASP2, EPN3, PREPL, PRG2, MFN2, PROM1, TNFRSF19, NPM2, SEMA4C, COL24A1, MIOX, TTC21B, SMG9, NALCN, ARAP2, SLC16A3, MAST1, BBS9, GPR63, ITGA9, TYRP1, MICAL2, CCDC186, MYO1F, SYNGR3, PPP1R42, MINDY2, SLC17A7, AGAP2, EXOSC5, DLG5, TRIM54, INSIG1, ERC2, S100Z, CHD3, ODAD4, ONECUT2, TFPT, LGR6, MARCHF8, EXOSC6, SCEL, SPTBN4, RUSC1, PLP2, LRRC52, EPS15, PNPLA8, HECTD1, RELT, TBC1D9, TCP11L2, RBM11, CHM, HPGDS, RPS6KA3, PGM2, HTR1F, SDSL, ASIC3, FOXP3, IFT27, HR, LURAP1L, PPP6R3, MEST, DNAJA1, ZNF518A, ITPR3, ATP7B, CFAP61, GRIP2, DHFR, VARS2, MARCO, ANKRD29, S100A7, SLC46A2, UNC13A, LAMB3, FOXQ1, SCYL2, STS, TGM1, SNAP25, RUNDC3B, HSD17B4, HINT2, SLC7A1, SLC66A1, CNOT6, NPR1, TEAD3, RASAL3, DGKB, SUPT16H, IL23A, ADGRF5, WNK4, DOP1A, YPEL4, GRK1, FOXP4, NOL6, ITGA4, LYPD6B, UBAP2, TIMELESS, IQGAP2, TMEM161A, TMEM147, HGF, TIMM29, POLD4, RNF222, AJAP1, CENPV, TRPM5, CLIC3, STK36, EMCN, EGR3, SLC2A6, PCGF5, CSMD1, ESYT2, RWDD3, TEF, DOK5, RBM42, TBK1, SNPH, NAPG, ARHGAP28, UBR4, NMNAT2, FKBPL, SLC38A8, SEZ6L, COL7A1, PBXIP1, ZC3H12D, AMACR, NPEPPS, CEBPD, WDR46, FHL5, LYST, ANGPTL7, SEC14L2, CRYBA1, PLPP4, DSEL, DDX54, THBD, DPT, MTCL2, CEP162, ZBTB4, AJM1, GAL3ST1, PLEC, MED18, SF3B4, COQ4, KCNK12, IL1R1, HCFC2, REEP1, RSAD1, DNMT3A, UBR1, G2E3, ASRGL1, ADAM28, GUCY1A2, GPATCH2, HESX1, PTPN23, PLXDC1, TMEM255A, CTSA, STAT2, ESYT1, TMEM171, VPS51, ACTN2, KCNK13, SLC8A2, ZEB1, MCF2L, STAC, SERPIND1, NOL4, GALNT16, TXN, CA10, TIPE3, HS3ST2, CDC6, POFUT3, ITGB4, RB1CC1, SHC4, RNF213, LDB2, ATP10D, TRIM71, EVC, ZMYND11, SLC67A2, TBCE, CLSTN2, CUBN, GRN, CCDC148, CLMN, AOC1, OLFM2, CXCL12, N4BP2, PLS1, SP4, NID1, EDAR, IL17RD, FAM181B, GIPC1, FGD5, PTRH1, SYNPR, RFX1, NEURL1, TRIM2, NXPE3, GTPBP3, CD84, PGLYRP2, MAZ, ESPN, GGA2, USP2, PLEKHO2, SMUG1, CPT1C, CADM4, SLC61A1, CDYL2, MPP7, PROS1, SRD5A1, NAV3, SLC35D2, PARP10, ERMARD, HCFC1, MINAR1, MOCS2, GCGR, SERPINE3, FHL1, FAM184A, MLANA, ARHGAP25, AFAP1, SH3D19, OGFRL1, LMTK1, CLN3, UBE3C, COL4A3, OXR1, PTPN21, DRD1, TFDP2, PTPRN, SMARCA1, ATRNL1, DENND4A, CADM2, PURB, CDKL5, SPAG5, ITIH4, BDKRB1, MTCL3, ST3GAL5, EEF1AKMT1, XKR7, MTRR, DCT, HBE1, EDNRA, XRN1, KIF25, TXNRD1, B2M, PRR18, TBC1D22A, SEPTIN3, ERCC4, GAS2L1, SMARCA4, TMEM200A, NACAD, AANAT, DNAI7, RHOG, TRPT1, NEFL, F2R, RASGRF1, GOLGA4, CARD9, TTN, HYPK, MMP28, UNC5D, PCOLCE, GPM6A, IGF2BP2, TEPSIN, METTL3, GPAA1, CCDC180, SYT13, FAM199X, NXNL2, ASCC3, ATG2A, HAUS5, MAEL, SLC38A6, GRINA, NYAP2, GADD45G, GIPC2, RASSF3, ZFPM1, KCNE4, OC90, PLPP1, CNOT3, APPL1, PDE3A, PELP1, DHRS12, FCHO2, PIK3CG, TEX30, CRYBG1, NUAK2, SP6, TAS1R3, TMX3, S100A10, CRB3, DOC2B, AKAP6, IER5, SCN4B, HGFAC, ADD3, OGN, MYO7A, RETSAT, VMO1, DOCK10, TRHDE, RHOJ, NPHS1, WDR64, CSMD2, PLCD4, SENP7, CADPS, PRG4, DUSP8, SACS, ZBTB3, CADPS2, MGAT4D, NCOA7, FBXO15, FAAP20, STEAP1, PRR12, USP53, MAPRE2, NLGN4X, NINJ2, TMEM179, NRIP1, SP2, RPP25L, CDK19, PRX, DDX56, CLBA1, DNAAF11, SMYD3, DDIT3, BICRA, BCAT2, BMP5, WWP1, RAPGEF4, TMEM132C, TNS4, FAM171B, COL19A1, TNFRSF8, CIART, STAG2, FANCG, VPS13C, CDH23, CFI, GRHPR, GMPPB, CERK, PARVB, RBFOX3, KCNS3, TOMM5, ORM2, TPGS1, NPY2R, KPNA5, FGF7, GAS2L2, CAMSAP2, NR1D1, PLIN2, TES, SNRNP70, MLLT6, MSRB1, KANSL2, IKBKG, CA5A, EVC2, AK5, SSTR2, CTTNBP2, PLCXD2, CHN1, ATOSB, ANKRD52, COL4A4, GPR65, SLC35F5, NLGN1, SERPINF2, VGF, CGNL1, FHIP1B, PMCH, ATP13A1, BACH1, CNTNAP2, SLC27A3, RGS9, SMPD2, SLC26A11, PDGFRA, CIC, SUCLG2, CIAO1, KIF12, OLFML2A, ANO1, CENPF, HAS2, FLOT1, VTI1A, SLC46A1, HNRNPC, MBOAT7, RNASEH2A, ENTREP3, L1CAM, AMIGO1, MTNR1A, ZNF804B, ATP5ME, FGL1, ARHGEF1, CCDC92B, SYT12, G6PC3, PRSS12, GRIPAP1, F8, UAP1L1, TKFC, CARTPT, CUL4A, FBXO30, ENPP4, TIA1, IRX5, DAPK3, TCN2, ACIN1, MIB1, SHISA4, FRMD8, PAMR1, BAG6, EIF2AK2, NBEA, BRD4, PDZD4, FGB, DYNC2H1, LETM1, CD40, SYT4, LGR5, ATG9B, C1QTNF3, TONSL, FAM131B, RORA, CERS3, AGRN, MED25, MCAM, RAB38, ASIP, CD96, HNRNPUL2, MYO18A, MDFIC, ITGA5, ANGPT2, DMRT1, MYO1H, SLC24A5, IPCEF1, CCDC18, SLC8A3, DENND6B, SLC3A2, WIZ, CYTL1, NYAP1, FBLN1, RAB39A, KCNG2, OLFM1, ZC3H12B, FAT3, EFHC1, ZMYND12, SMCHD1, LY75, SLC13A1, CNST, SPATA1, TAF1C, SEMA6B, IL17RE, TNNT2, ANOS1, UCHL3, SLC23A2, RBM14, CCDC9, OMD, TNS3, RPP21, MARCHF5, MID1, CCNQ, CLU, RERG, C1GALT1, KCNB2, POLR3A, ATG10, TMEM269, RCCD1, SLC5A7, GDPGP1, CNGA2, RPS6, MRPS21, MYO3A, GBA2, TGM4, VAT1L, RIF1, XG, BAZ2A, FTSJ1, ERBB3, RIC3, ADCY3, ACACA, CCDC39, NECTIN4, ZBTB16, SRGN, DYNLT5, CLN8, ERCC2, TLCD3A, CNTNAP5, LCORL, GUCY1B1, DQX1, FABP3, BOP1, NECAB3, CFAP44, MAPK8, DLG2, ZC2HC1A, MC1R, BRCA2, TXLNB, IMPDH1, LYPD1, AKAP7, RAB31, RAB26, STRN4, ENOX1, JUND, ANO3, ASPDH, RASSF9, MARCHF6, DNAH12, SELENOO, SMPD1, PTGES3L, MYO18B, BSPRY, SLC1A2, LMBRD2, SGO2, SUPT20H, B4GAT1, KCNK2, SYNC, FAM13C, STING1, IL11, MRTFB, SFMBT2, NMB, ATXN3, ARL16, RUFY4, NAB2, ITK, ZNF106, TMEM67, INTS5, ITGB2, TM9SF3, DCDC2, RPL37, RGS10, SPON2, CROCC, KLF7, SIGLEC1, HYAL3, CGN, NLGN2, UBE2R2, PLPPR3, LPAR6, LZTS1, TENM3, ATP5F1A, CD320, SULF1, GP1BB, XPA, CDK6, RAB8B, ANO8, CLTA, PHLDB2, GAS2L3, JCAD, MYO5A, PIP4P1, MANSC1, MOSPD2, AGPAT5, LDLRAD1, TGFBR1, MMP9, WNT11, CCDC14, OTX1, HOXA4, PPP1R3C, ANKRD44, N4BP2L2, ZBTB12, ARMC5, SOX9, HYLS1, RNF39, EXPH5, AP1B1, OSCP1, KMT2D, NDFIP2, SLC6A15, LANCL3, TRARG1, SLC7A2, ACSS3, AGL, DHDH, USP12, CWH43, RHOBTB2, PIEZO2, FSD1, RAB19, ADAM22, BLOC1S3, SLC35A2, ST6GALNAC3, PATZ1, CFAP221, LSM5, CHST9, KITLG, ASB2, ADAMTSL5, HAUS1, HMGA1, DCLK1, ZBED4, NOX1, CCDC137, PLEKHH2, P2RY6, CALCB, FBF1, ACADVL, RP1, RHPN2, PDE5A, GJE1, ADAM12, KCNQ3, PIK3C2G, RPUSD4, FAM107B, IGF1, MATK, EFCAB5, KCNF1, LAMC2, SPAG1, FGFBP3, HDHD3, GPAT2, LMNB2, TET3, EGR2, TMTC4, HINT1, PHYHIPL, HSP90AB1, CAPS2, TMEM8B, GADD45B, NRCAM, MAPT, IFITM10, IL10RA, NEDD1, MCTP2, HNRNPL, ST6GALNAC2, WHRN, UMODL1, SCML2, CPLANE2, ZNF385A, GXYLT2, GADD45GIP1, ESRRB, WIF1, LRFN1, SBF1, NCF1, POT1, OVCA2, ZNF574, SYMPK, CMBL, INPP1, USP15, KIF14, FZD8, TDRD1, TPCN2, PIK3R6, KL, TRIM35, TTC39C, NOP53, RBPJ, SRD5A2, CTPS2, IGF2R, FUS, ESR1, AOX1, NRXN1, RAPGEF3, IFI35, DCTN1, PRKG2, MAPK10, RDH8, PRLHR, PMEL, MYH7B, FDXR, SNX5, FAM13B, KMT2B, LRRC3, CARNS1, ZC3H4, IL12RB2, SIRT5, RASGEF1C, FNIP2, LIPH, RHBDL1, ZBTB2, DMXL2, LIN9, DCAF10, GLMN, SIPA1, ZP1, PGBD5, STK3, USP45, CNKSR1, SLC6A2, SPEG, NDUFAF8, KCNJ3, TNFRSF17, GRK5, DNALI1, BICC1, HDAC6, CSGALNACT1, TNFRSF25, TMPPE, GPD1L, APOA4, ACAP1, GALE, TOMM6, SLIT2, WNT5A, CIP2A, TTYH2, PHEX, GAA, TUSC1, RHBDF2, VDR, CPSF1, AIFM3, ZFPL1, GTF2F1, ALDH16A1, LMCD1, SLCO5A1, BICDL1, CILP2, GPLD1, WDR7, STON1, SERPING1, C1QL3, NIPA1, GPS2, RBM46, TOPAZ1, FLII, PPCDC, GPX1, FAABTP, SNRNP200, PLB1, EXTL1, COL21A1, ABCF1, NPR2, GALNT15, EMC4, TIAM2, ARHGAP42, ZNF703, NWD2, MBD1, ZDBF2, RASD2, IL20RA, ZBTB7B, STIM2, IFI6, SNX13, LIPT2, ST6GAL2, UBA1, ZNF644, GYPC, VWA5B2, RNF20, BMPER, SPO11, CRYBG3, CCT7, INKA1, SLC7A11, AVPI1, UNC13C, MSRB3, UNC13D, MTLN, MICALL2, LYPLA1, RCOR1, CDH8, FN3KRP, GGPS1, DGKH, CASP9, ADAM8, MOCOS, TSR2, CARD10, ELAC1, OTOP3, TTC5, APTX, VMA21, NCBP2AS2, SCAF1, CPLX1, TM7SF2

Column: pgen.1011693.s007.xlsx-MCR_vs_MSG_FSG_FCG-gene_id
Genes (76): SLC45A2, KCNS3, FRMPD2, OCA2, CADPS2, TSPAN10, SHANK2, NRSN1, SLC17A5, GABRG3, NTS, COL11A1, PHEX, DNAJC6, C1QTNF3, PTH1R, OPN4, GRM5, KCNK13, AMER2, SP5, DNASE1L3, DLX6, MYO7B, AQP5, CNN1, RETSAT, FMN2, CDK15, STEAP3, STK17B, TMEM163, SLC35G1, OBSCN, DCT, NOL4, SYNGR3, KCNN3, CSDC2, MYL10, DCDC2, IGSF11, SOX10, PSD2, GNAZ, PDE4D, RAB3C, GPR143, ATRNL1, NINJ2, CRABP1, XK, SATB1, MYOM3, FABP3, NOX3, ACTN2, SOX5, TRPM1, CNTNAP2, KIT, COL25A1, MFSD12, PRUNE2, CBLN1, CDH23, TYRP1, FCN2, GPRC5B, ATP6V1C2, ACTG2, SPON2, FRMPD4, LAMP3, GABRB2, RHOA

Column: pgen.1011693.s008.xlsx-melanogenesis-gene_name
Genes (485): EDARADD, SLC23A1, PLP1, BMPR1B, TIMP2, HERC2, RPS20, GPM6B, MFAP3L, KRT14, TPCN2, WIPI1, PITX3, CASP3, RAB17, SEMA4C, AP3S1, EED, PAX2, HELLS, NOTCH2, KRAS, ATP6V1B2, RUNX3, NR4A1, WNT3, HES1, AP3D1, CTSL, PLCD1, GSK3B, PRKCA, SLC16A9, MDH1, BLOC1S1, APC, ATP7A, SFRP4, ADCY5, EGFR, SOX10, RBP1, GPR137B, SLC24A5, SLC36A1, VLDLR, KIT, WNT7A, CTNNB1, VSX2, SMCHD1, BLOC1S5, WNT2B, SNCA, WNT10B, RASGRF1, CXCL12, L1CAM, ADAMTS20, PLCD3, BCL2, SLC45A2, MAPKAPK3, ADCYAP1, SGCD, SEMA6A, AP1M1, CAV2, PHACTR4, NUFIP2, OTX2, NR4A2, CAMK1, ELOVL4, MAB21L2, WNT1, MAPK1, LGALS3, TRAPPC6A, GM2A, PLCG1, SLC38A11, CALM2, TRIB2, BNC2, ZIC1, CAMK1D, HS2ST1, CAMK4, UBE2V1, CAMK2B, HEPH, NR2E1, HPS4, MMP17, CAMK1G, DRD2, PDPK1, LEF1, AMDHD2, APOLD1, EDN1, VAT1, KCNAB2, RABGGTA, WIPF2, SOX18, WNT6, TH, ZFYVE16, POLG, SLCO4C1, TDRD7, SCG5, FKBP8, BDH1, WNT11, BRMS1L, SOX9, GNA11, SHTN1, MCOLN3, WIPF1, ADGRG1, CRHBP, NR4A3, IL16, ATP1A1, WNT8B, STX3, RAB32, AP1G1, PRKCI, MAPKAP1, TYRP1, CXCR5, RB1, ADCYAP1R1, BLOC1S6, PDGFB, RBPJ, MDM2, RS1, CALML3, KRT75, AP1S2, ALX3, ECE1, BBS5, AP3M1, GMPR, GNAQ, TYR, GGT1, ADCY1, NOTCH1, MBTPS1, ADCY2, PRKCD, CHRM5, MITF, EDA, SLC16A6, SLC16A1, PRKAR2B, ADAM17, PLCB4, MAPKAPK5, CREB1, SLC7A5, ST8SIA1, FIG4, AP3M2, SLC31A1, PCBD2, GATA3, SFRP1, PRKCZ, RAF1, FRZB, PRKACB, CHKA, PRKCG, SNAPIN, NRAS, MED1, GYPC, PLCH2, KRT1, ANK1, MLANA, ZEB2, CAV3, ATRN, TRPM1, ZBTB17, NAV2, CYP27A1, NGF, OCA2, CAMK2A, SERINC2, CRHR1, CHL1, HPS3, DVL1, TMC6, S1PR2, SNAI2, ADCY8, PRKCB, CBR3, PAX6, SOX5, S100A1, KRT4, CPEB1, PLCG2, BRCA1, RPS19BP1, DPH1, ADCY9, LMX1A, SDCBP, GAB2, GPR143, PLCE1, IRF6, ELOVL3, GNPAT, TRPM7, PRKG2, GNAI1, ATP6V1C1, SORT1, EDNRB, WNT5B, ASCL1, DTNBP1, FAM53B, NF1, FREM2, GALNT3, ARMC9, MBP, MAP2K2, CRY2, IHH, PLCB1, PYGO1, DCT, DYNC1I1, GNAI2, STXBP1, ST3GAL6, CAMKK1, GJB1, FZD4, PTS, PMEL, SLC47A2, FBLIM1, SLC4A2, ATP2A1, MPZL3, RRAGD, SLC27A3, KCTD14, HRAS, KITLG, TMCC2, CHRM4, ATOX1, ITGB1, GLI3, ADCY6, MREG, PAM, WNT7B, BLOC1S3, BMP4, TRIM2, CAMK2G, CXCR4, IRF4, NDP, PRKCQ, CLC, DST, QDPR, EEF2, PLCD4, EDN3, RETSAT, PAX3, ALDH1A3, IRF1, TRAF6, OAT, BLOC1S4, LINS1, ITPKB, PFKFB2, NARS2, ATP7B, ATP12A, FAS, CAV1, INPP4B, SPSB1, SGK3, MYC, CPN1, CHRM2, WIPF3, MSX1, PROS1, KRT17, MYO5A, MAP2K1, WIF1, PAH, ASIP, DVL3, PRKCH, TCF7, HPS6, PLCH1, CREBBP, CAPN3, PRKCE, WNT5A, GPC3, WNT9B, JMJD6, TBX3, RAB38, PRKACA, WNT3A, PPM1H, STX7, GAS1, SCARB1, CAMKK2, CORIN, TMEM51, WNT2, SOX13, AP1S3, OSTM1, SLC16A5, CALM3, PLCB2, RGS20, SLC38A1, WNT16, CDKN2A, AP3S2, PLCL2, MYO7A, GPR155, ASAH1, FOXN1, LGALS13, HPS1, GPR161, CSNK2A2, MTHFS, AP3B1, BLOC1S2, SCUBE2, AP1B1, H2AZ1, PLA1A, ATP10A, TCF7L2, ACSL1, ATP2C2, UBL3, SOX2, PRKAA1, SEMA3C, HPS5, PRKG1, RPE65, SLC15A1, GRAP2, PCSK2, WDR91, CRHR2, FGFR2, GREB1, SFXN1, KRT2, CRH, PLXNC1, ONECUT2, SLC27A2, DUSP4, ARCN1, FOXD3, UCHL1, ACO2, MYEF2, WNT4, ABCC2, BMPR1A, PDE3B, LYST, DOCK7, STAT3, CRY1, SLC7A11, BIRC7, RNF144A, LGALS12, APOO, PCBD1, BEST1, IVNS1ABP, STX17, MGRN1, HPGD, PDGFC, EDN2, USP48, BCL2A1, POMC, ARHGAP35, SLC1A4, ACKR3, PRKAA2, GYG2, KCNN2, SLC25A48, MC1R, TIMP3, WNT9A, RPS6KA1, CHRM3, ACD, LZTS1, TUB, SFRP5, VPS33A, SFRP2, ETV5, GNPTAB, TBX10, SLC24A4, BBS2, GPNMB, POLH, RPL24, MLPH, FRMD4B, PCSK1, UNC119, SMARCA5, HPGDS, RDH12, WNT8A, BMP2, PMCH, RXRA, TBX15, SUFU, GNAI3, FABP7, CLCN7, SLC19A2, BAX, TBX2, EDAR, TFAP2A, PLCL1, PSEN2, ADCY7, TBC1D16, AGRP, LDB3, MPPED2, CAMK2D, SHROOM2, RAB27A

Column: pgen.1011693.s008.xlsx-carotenoid-gene_name
Genes (13): RETSAT, TTC39B, BCO2, GSTA2, SCARB1, APOD, STARD5, PLIN1, STARD4, BCO1, STARD3NL, PLIN2, CD36
